Source: Rummagene, which extracts columns of genes from supplementary tables. Genes are given as human symbols even where the study used another organism, and not in the table's order.

Genes (30): ACVR2A, APC, ARID1A, ATM, B2M, BCL9L, BMPR2, BRAF, CTNNB1, ELF3, FBXW7, GNAS, KRAS, MLH1, MSH2, MSH6, NRAS, PIK3CA, POLD1, POLE, PTEN, RNF43, RPL22, SMAD2, SMAD4, SOX9, TCF7L2, TGIF1, TP53, ZFP36L2
Column: DataSheet_1.docx-0-Gene
Caption: for the intestinal-specific transcription factor CDX2, matching their primary tumours ( Figure 1A ; **Supplementary Figure 1**)  Click here for additional data file

Genes (20): ACVR2A, APC, BCL9L, BMPR2, BRAF, FBXW7, GNAS, KRAS, MSH2, MSH6, NRAS, PIK3CA, POLE, PTEN, RPL22, SMAD4, SOX9, TCF7L2, TGIF1, TP53
Column: DataSheet_1.docx-1-Unnamed_0
Caption: for the intestinal-specific transcription factor CDX2, matching their primary tumours ( Figure 1A ; **Supplementary Figure 1**)  Click here for additional data file

Paper: PMC9289101
